Paper: PMC11398759
Source: Rummagene, which extracts columns of genes from supplementary tables. Genes are given as human symbols even where the study used another organism, and not in the table's order.

Column: medi-103-e39014.nxml-Table_2-Gene_name
Genes (10): AKT1, CTNNB1, EGFR, HIF1A, IL1B, IL6, JUN, STAT3, TNF, TP53

Column: medi-103-e39014-s002.docx-0-Gene_name
Genes (44): ABL1, AKT1, APP, BCL2, CASP3, CAV1, CCND1, CRP, CTNNB1, CXCL8, EGF, EGFR, ERBB2, ESR1, FGF2, GSK3B, HIF1A, HMOX1, HSP90AA1, IFNG, IL10, IL1B, IL2, IL6, JAK2, JUN, KIT, MAPK1, MAPK3, MMP2, MMP9, MYC, NFE2L2, PPARG, PRKCA, PTEN, PTGS2, SERPINE1, SIRT1, SRC, STAT1, STAT3, TNF, TP53
